Paper: PMC11332386 (part 3 of 3)
Source: Rummagene, which extracts columns of genes from supplementary tables. Genes are given as human symbols even where the study used another organism, and not in the table's order.

Column: peerj-12-17213-s011.xlsx-B-logFC
Genes (1945): ERBB2, GGT5, UBD, PDCD1LG2, STMN3, FBN1, PDIA4, FSTL1, GIMAP4, VIL1, CD80, CD180, CD22, MSC, STAP1, EMB, SCD, ZHX2, SPCS3, QKI, DEFA5, LOX, TNFRSF12A, CCDC167, CYP7B1, IKZF1, MPC2, PIK3R3, EYA2, PTGR2, PAPPA, XKR9, CDHR1, PCDH17, ADA, AMT, SAA2, KIF16B, PPP1R16B, SLC4A4, KMO, COL1A2, ARL14, CD27, ARHGDIB, MMP12, MTCL1, COL6A2, CD109, ELL2, SLAIN1, BIN2, PIP4P2, NIPSNAP2, GULP1, TUBA1A, DUOX2, NMUR2, NR4A1, HOMER1, CD226, IL6R, GBP5, PTCH2, ACAA2, LRP8, SLC27A2, ESRP1, PSAT1, ANKRD22, FRRS1, XAF1, HECTD3, AP1S3, CTLA4, MUC4, TSHZ2, LYN, GSTM4, COL4A1, PLA1A, MATN2, FOLR3, EBF1, HPGDS, PTPN14, RASSF5, CDK14, SLC36A1, TCEA3, COL14A1, ZNF521, SLC3A1, ALCAM, AKR1C3, GBP2, SCARA3, PDGFRB, DUSP4, HTRA1, ANKH, PGM3, ANPEP, ALOX5, LMCD1, TASL, MBOAT1, APOBEC3G, CEP135, KLF7, F3, TGFBR2, RASIP1, ITGA4, STAT2, CPA6, SDHB, CXCR2, CES3, NDUFS1, MT1M, GREM1, PHOSPHO2, UGT8, PCDH18, GDE1, CMTM7, ADGRF5, CD3D, ITPKA, SPTLC3, CLCA1, TSPAN6, PKIA, SMARCA1, TRIM40, EXOC6B, MTHFD2, CCR7, SLC15A3, TFPI2, MAGI3, PIM3, AHR, TGFB1, DNAJC15, NCS1, ADD3, SLCO3A1, ATP8A1, PARP9, RCN1, GPX8, DOCK8, CSRNP1, DCN, LZIC, CMKLR1, WDFY4, MRPL34, MMP14, CXCL11, TMEM141, LAG3, RNF128, SLAMF8, GUCY1A1, IL1RN, PHC3, ACOX2, GPR160, ZNF681, EVI2B, ENPP3, KRT6B, NAMPT, RBP2, EDN1, ACSL4, ASAP1, ZDBF2, C3, RECQL, RGCC, LDHD, GUCA2A, RILPL2, SYTL2, ZBP1, TINAG, NXPE1, FAP, BDKRB1, FBXL20, IL11, ABCD2, DEFB4B, FDCSP, ICAM2, ATP2B1, HYKK, EGR1, BCAT2, NAPEPLD, GPD1L, CLYBL, GPC6, C4BPB, MMRN2, MX1, NDUFA2, EML1, IGSF9, CXCR5, LMAN1, SERPINB4, RIPOR1, PALMD, THRB, CHI3L2, IDH2, TMIGD1, CXCL5, ARHGEF9, MBNL3, SPPL2A, ZNF675, NLRP3, IL2RA, CCL4, NR3C2, IL13RA2, ENPP2, SPARC, ANO9, C1QA, SLC16A9, PRPS1, C1orf210, MSTO1, MIF, ABAT, WAS, ST3GAL5, MYEOV, SRM, FZD5, PIGZ, CD68, PRLR, ID2, SH3PXD2B, TMCC3, DERL3, SKIL, ITGA8, MAPKAPK2, SDHD, LRRC31, ZNF844, ELMO1, ADAMTSL1, DSE, NOS2, TNFAIP2, ANGPT2, PRKAR2B, DNAJB11, HCAR2, FMNL3, CGAS, EGFL6, CPXM1, RFTN2, NPY4R, SEMA6A, CYP2J2, ANXA3, ZEB2, REG1B, LRIG2, TCN1, KLHDC2, BICC1, HYOU1, GJA1, IRF4, BANK1, PLOD2, GPR15LG, AGPAT4, KCNK5, TSHZ3, PRDX4, PRR16, PTGR3, CORO1A, SLC1A1, PGM1, BTN3A1, ALDH1L2, C4BPA, GFPT2, SPIRE2, LDB2, KDR, CDH11, THBS2, PRSS22, NCKAP5, COQ5, INSC, CA7, MMUT, SMOC2, TRAK2, UGP2, KITLG, CEMIP, KLK10, CLDN23, PI15, SERPINE2, LRPPRC, TNIK, ANXA6, TLR4, ETHE1, STC1, SLC44A3, IFI30, TLR1, IRAK2, GLRX, WIPF1, ATOH1, ADGRL4, NRCAM, BATF2, ARHGAP25, AQP9, ST6GAL2, SH3RF2, ABCC9, SLC7A11, BCL2A1, FCGR2A, SLC35D1, MYC, ROBO1, PDGFRA, FCGR1A, CENPV, ANO10, SLC9A2, FAM162A, NXPE3, STX2, FGF7, TMEM45A, SGCE, SATB2, RHOJ, GBP1, HLA-DQA1, CD52, NXPE2, EMP1, IL24, FIBIN, CR1, LDHB, ROPN1L, SLC26A3, CD83, PTPN13, RAB8B, MLKL, LILRA1, LTF, ADAMTS5, PCK1, SLC35D2, ASS1, HSP90B1, LRRC8C, KIAA0040, SEC14L1, ATP10D, SEC11C, ARHGAP15, SAA2-SAA4, MOGAT3, SPINK1, ANK3, A1CF, TNFRSF1B, STARD4, RAPGEF4, POSTN, FILIP1L, TMTC1, BTBD8, NDUFA5, NLRC5, CLDN12, PCSK6, C3AR1, HRCT1, TPST1, ST3GAL2, CMBL, MS4A12, LGALSL, CD79A, ANTXR1, PLEKHG6, PDZK1, CCDC3, SPI1, DDR2, SULT1A2, COL6A1, BPHL, SMPDL3A, SLC9B2, BPNT1, IL1RAP, SLC12A4, CXCL8, SERINC5, HLA-DQA2, GRTP1, TSPAN9, GDA, SAMD13, MT1HL1, ACKR4, PRAP1, ATP8B1, VNN2, DISP2, APBB1IP, JAML, DTX4, MTMR8, CRYAB, CSF2RB, FOXP2, PDE4B, PTGDR, PLXNA2, POU2AF2, NT5DC2, TPM2, GPR39, PFN2, SERPINH1, MOXD1, OSMR, CCL2, ABCC1, PRDM1, IHH, HOXA4, MCUB, GDPD3, KCND3, TXLNB, CHP1, NDUFB5, TNFRSF11B, NRN1, TSC22D3, RAB17, RNF157, BIRC3, PTPRF, CD3G, ISLR, TCL1A, TNFSF13B, NAT2, SMIM14, ERBB3, LAMB2, RBMS3, TENT5C, MYBL2, CCDC183, MAML3, PTAFR, TMEM106A, PLEKHG2, GLT8D2, RASSF2, KIRREL1, ZCCHC14, TTC9, SYVN1, HEBP1, REP15, SLAMF7, VIM, POF1B, PAQR8, SLC6A6, ECSCR, THRA, ATP11A, MYORG, TMT1A, DEPTOR, CD69, SEMA7A, ADGRE2, RGS1, VSIG10, H3C6, CMTM3, GLB1L2, FADS1, DUSP7, CREBRF, CDH5, MASP1, TMEM109, TRPM4, NHERF1, RND1, TRIM29, RNF125, RNF5, TMCO1, VIP, IL21R, ASPA, BNIP3, CCL24, MTM1, SLFN11, MYO1G, PTGS1, RAMP2, RHBDF2, RGS4, COL3A1, TBC1D10C, ARL4C, SUCLG1, CLIC2, FASTKD1, CPEB4, MEP1A, SLC11A1, GAL3ST1, G0S2, DOCK11, PPP1R14C, AOAH, CTDSPL, CYB5R2, CDX2, KLK7, EFNA5, PLEKHG1, GIMAP7, SLC22A23, HBEGF, FCRL3, KCNJ2, BMAL2, PDZK1IP1, GABRP, MFNG, PLIN2, PPARG, FKBP11, OTC, TLN2, ZNF737, DDC, NR5A2, CCDC89, IL1A, DKK1, TRPA1, CHRDL2, AIFM3, OTUB2, SOD2, ZDHHC23, ATM, BTG2, CASD1, MT1F, C1S, PLK3, NRIP1, CLEC6A, DEFB1, CCL3, CLMN, MID2, RNFT1, TNFRSF9, CEP128, ANO5, GRK3, MFSD2A, GIMAP6, BCL6B, CXCR4, SAMSN1, PGGHG, CPM, ILDR1, IFITM1, ME1, SLC7A5, NCOA7, CAV1, AGRN, FLVCR2, SLC38A5, AHNAK2, ADAM12, NRG1, ARPIN-AP3S2, PRRX1, PIP4K2A, FAM20C, PARP14, CASP1, PDIA3, SLC9A3, ICOS, OAS3, FER1L6, TRIM16, SENP8, NHERF4, MEDAG, ICAM3, DOCK2, MPC1, ACVR1C, PLS3, IL1R1, TMEM72, CWH43, HLA-DQB2, GUCY2C, FCAR, CEBPB, TMEM156, ZNF704, DNAJB9, ZEB1, DRAM1, MAP3K13, SELENBP1, STAP2, LNX2, CALU, CH25H, CCL4L2, OPN3, IFIT3, CLU, CFTR, CHAC1, DPYD, PDPN, MAGED1, SPP1, CD53, B3GALT1, PLCD3, SDR16C5, SCIMP, PRELID2, HAPLN3, GJC1, PIP5K1B, GPR84, SEMA5A, TNFAIP6, CAPN9, PGCKA1, PTGS2, GPA33, ETS2, HCLS1, RNASE6, PYHIN1, ZNF385D, NFATC2, CD72, IL23R, SLC2A3, RIPK2, RGS5, MT1A, FGD5, PTPN21, SPARCL1, RHOH, ARHGAP30, NR4A2, LRP4, OSBPL3, SESTD1, TMEM220, HIGD1A, SERPINE1, ACSM3, ITGAM, ENG, SLC6A9, HNF4A, ZNF493, QSOX1, LRRK2, PLA2R1, PIK3R5, PIM2, TGFBI, EFEMP1, GPX7, CYP3A4, NUAK2, STPG1, PALM2AKAP2, KGD4, GSTA1, COTL1, LPGAT1, NUDT7, CHN1, EMP3, ANXA5, DYSF, PNPLA4, IFT57, FMOD, HHEX, XYLB, CXCL3, TLR2, GOLIM4, EPHA2, ANXA1, ERG, NHSL1, ITGAX, TNFRSF17, CSGALNACT1, PDE3A, ACOT13, IMPA2, AKR1B10, DOC2B, TIE1, RDX, CAVIN1, MFAP4, TLR6, TDO2, KCNJ15, RAB4A, PANX1, ARHGAP24, COL5A2, CRAT, HAVCR1, ENDOD1, FCGRT, CD81, NAALADL2, TAGAP, CYGB, SDK1, SLCO1B3, ELK3, PDCD4, SLC2A14, RIMKLA, GNB4, ST3GAL1, AZGP1, UGT1A1, TMEM119, UCP2, GABRA2, NCF4, COX5B, SELL, STOM, SVEP1, GIMAP2, SLC16A14, MCOLN2, FGFR1, LMTK2, EREG, HOXB6, ADM, HCK, CCR6, TNS4, PLAU, PLAT, MR1, KCNE3, MMP10, AIM2, WASL, PLA2G2A, GDF15, TSPAN18, JAM3, RNF144B, HLA-DOB, SLC52A3, HLA-DQB1, TFCP2L1, MRC2, HEG1, ANGPTL2, BKGD, BTNL8, MTMR11, UGT2B11, CAMK1D, PRAF2, PCSK5, DENND3, GZMB, GON7, EDN3, EVI2A, CYP4F2, LILRB4, ZNF814, MFGE8, PCSK1, INPP5D, PRKCB, CLSTN3, GPR137B, CASP6, TMEM131L, PREX1, ADGRE3, FUT8, LYVE1, CD2AP, HOOK1, MYH11, TJP3, LGALS1, RIDA, TMEM144, TMEM37, PIK3AP1, RASGRP1, FFAR2, PGAP3, OLFM4, OSM, CXCL16, NFE2L3, TTC38, ABCA12, CCL20, SCP2, GLI3, LRRC1, IL7R, AKT3, GRB10, ZNF763, ALDOB, MCAM, STRBP, GLCCI1, HGF, MYCT1, ARHGEF6, ISX, COL4A2, KLHL6, PSMB9, SLC25A23, ERO1A, NNMT, CHP2, FCER1G, PTPRM, MUC1, MMP19, THSD7A, CREB5, TMEM177, SBNO2, EPB41L4A, ADIRF, TM6SF2, CD38, SNCAIP, SLC46A1, KCNAB2, HOXA7, DENND4C, ZG16, CEP170, PROK2, NDUFB9, SPNS2, FMNL1, C5orf52, UGDH, CSF2RA, MARVELD2, AKIRIN2, NRP2, RRM2, XK, ATP2B4, RAPGEFL1, S100A4, CDH17, HMGCR, STEAP4, ZNF91, MCFD2, SEC22C, OLFML2B, CD274, TPK1, PHLDA2, AKAP1, TNFRSF10B, PRKN, ERO1B, DTHD1, NPTX2, PTP4A3, FABP2, SELP, CD2, CCL18, FGFR3, OCLN, PTPRCAP, CD276, IL2RB, AREG, ALPI, SLC7A2, DUSP1, TTPA, C5AR1, IQSEC1, SLC4A11, GRAMD2A, ENKUR, DEGS1, CD74, PLSCR4, SPHK1, SPON2, ADCY9, CD34, TMEM171, GMFG, CDKL1, HTR1D, CR1L, CHST11, STAT4, NUCB2, PEA15, GPR183, SLC10A5, MZB1, TP53INP2, CCR1, MT1X, TREM1, SELENOM, KRT7, AGT, AGMAT, COL5A1, SNX4, SLC14A2, GDPD2, ACSL1, PANK3, TM4SF1, ANKRD44, SH3BP5, HIVEP2, FAR2, OSBPL8, CASP4, ABHD12B, TRABD2A, HNF1B, F2R, CTSH, FNBP1, LY6E, PON3, CKB, CD40, NID2, SYT11, CSGALNACT2, SLPI, STK4, CDC6, PDP1, ACOT11, MT1G, H4C13, TRIM36, TK1, PGRMC1, BUB1, PLEK, IL6, ARHGAP9, BCLAF3, VDR, PCDH20, PHGDH, SCNN1G, APOL1, HCAR3, STX19, PDE10A, CTSA, NID1, VSIG1, SRPX2, CD86, DPY19L1, SELPLG, STS, RAB34, FADS2, CITED2, MEFV, ADAMTS4, SDC2, PECR, SP110, HSPB8, LDLR, HSPG2, USP2, RAB31, KNG1, CD7, MXRA5, S100A12, STX3, HSD17B11, CLCA4, COL15A1, ZNF429, BNIP5, DSG3, UNC13D, CLEC1A, MS4A1, CD5, SLC22A4, SULT1B1, CA1, CCR4, ENTPD5, FST, FLT1, RNF122, MAP2K6, IL33, FMO5, PLXNA1, KPNA2, CD37, NFKBIA, PTGDS, PRR15, TSPAN7, AEBP1, BEST2, F2RL2, GAREM1, SLC5A1, MPV17L, PXDN, CA12, PXDC1, CFB, CD4, SLC9A7, FN1, HOXB5, EPB41L4B, NCKAP1L, HLA-DOA, CTSG, DEFA6, THEMIS2, NR6A1, ADGRG3, FBLN5, PLEKHS1, SGIP1, ADA2, PLCB1, GBP4, TIMP2, ITK, MAP1B, DQX1, NOTCH3, MS4A8, NUDT12, CCL22, SEMA4D, IKZF3, SHH, TMEM98, RFK, ADARB1, SDC3, LILRB1, SPATS2, IGSF6, PCK2, REG1A, SRGN, RNF24, NUP210, PLEKHO1, LAMP3, PLCB4, UBE2L6, HDHD3, TWSG1, SLC13A2, SLFN13, GLT1D1, SNX10, ACKR1, BGN, GXYLT2, CCN2, SEMA6D, CEACAM7, APOL3, CHDH, GMPR, PECAM1, FBXW7, CMTM4, ADGRF1, VSIG2, PLTP, MGAT4B, ZNF768, E2F5, CD93, SVOPL, RIPOR2, CBFB, ATP1B3, TAP1, LAMC1, BDH1, SORD, CXCL10, FZD3, LRRC75A, USH1C, P2RX4, LETM1, ZNF480, ST8SIA4, AKR7L, TMEM9B, TGFB2, AQP1, TRPS1, HLA-DRB5, ARID5A, CPA3, SLC1A4, VASN, PLAAT2, WWTR1, SLC6A20, TMEM209, S1PR1, MYO5A, TMEM204, PBX1, WNT5A, CRISPLD2, GPR155, LAMA4, TUSC3, TMEM39A, SLAMF1, MX2, VCAN, DPYSL3, CDHR2, MYCBP2, MNDA, COL7A1, KCNN3, H4C3, IFI35, CCDC80, SIK1, NDUFB3, PRR5L, CADM1, C5orf63, CA2, ADAMTS9, TNC, CLEC2D, CHI3L1, ADGRA2, SULF1, CD163, FAM20A, PLEKHH1, PKDCC, COL6A3, GYPC, TACSTD2, SPA17, SRI, DAPK2, LEF1, GPR132, SLC16A6, H2BC14, LAMC2, IL3RA, PLA2G10, ATP8B2, SECTM1, RAC2, TGFA, S100A8, SMPDL3B, IFITM2, SLC39A6, SOCS3, OVOL2, CXCR1, PPP1R3B, CXCL13, NFKBIZ, TST, KLK6, BASP1, NBEAL1, GRAMD1A, FERMT2, PTGFR, KRT20, LRRC19, ZYX, TMEM154, UNC5CL, LCP1, CGN, ANGPTL4, CPNE2, FBXO16, CYYR1, FOS, SERPINA3, RASGRP3, GLTP, CNNM4, PPP1R36, RASGRF2, CAMK2N1, BAG2, CNIH4, NR1H4, TMEM165, ENTPD8, C6orf136, SHCBP1, CYTIP, CD19, IL18RAP, CCDC69, PTPRC, LAMC3, TOM1L1, JAM2, SCO1, ACACB, TPST2, CCN1, NAP1L1, CTSE, MPDZ, FSCN1, BTK, IYD, ADAM19, KLHL8, HSD11B2, ARHGAP42, CLDN1, LILRA3, SLC17A8, CYRIA, PROM1, SERPINB9, EHD2, CALD1, MARVELD3, NETO2, CTNNAL1, MT2A, GIPC2, TRAF1, SERPINB8, FXYD5, LRRC66, LAPTM5, C9orf85, SHANK3, NR4A3, EGR3, NQO2, SLCO4A1, GRK5, GLRA2, HLA-DMB, CLDN8, PRKCH, HSPA4L, MMP3, FCGR2B, CHKA, CD84, FXYD3, RSPO3, GPRC5B, SLC37A2, CASP5, CYP27A1, ADAMTS2, GIMAP1-GIMAP5, DHRS11, GBA2, SYTL3, FAT4, TFAP2C, PANK1, A2M, FCN3, VIPR1, PFKFB3, COBL, CLEC14A, DDIT4, ADCY6, TNFAIP8, FRK, MSN, RFTN1, PLD1, CCL19, GZMK, TEK, MEST, LY96, IGFBP7, SERPING1, BTN3A3, PTGES, PLXNC1, HLA-DPA1, TCIM, FYN, PLK2, LIPH, RGS2, CEP70, PCED1B, INHBA, ZNF383, FRY, C2, STX11, TYROBP, SEC13, GLIPR1, HLA-DPB1, ZFP36, CXCL9, PXMP2, CD28, PLCG2, DIPK2B, CSF3R, ACER2, MYO1D, HS3ST3B1, SLC28A3, CXCL2, XPNPEP2, GALNT12, CATSPERB, PLCE1, SLC7A7, PMFBP1, FUCA1, KIT, ACO2, LAX1, SPART, CLMP, FHIP1A, CARD6, TMEM163, EPHX2, TGFB3, SLC26A4, CD160, SLA, KYNU, CARD8, EDNRA, TLR10, ALPL, NEK3, CYP4X1, PIWIL4, ENTPD1, APCDD1, SAA1, HM13, SLC28A2, IRAK3, DAO, SUCLG2, KCNA3, IFI44L, ABHD3, ITGAL, GNA11, CCDC112, HADH, CAVIN3, APOL2, ODC1, CARD11, NTRK2, PARP15, FAM13A, XDH, LGI2, TRERF1, S100A9, CLEC4E, CDH6, ZNF415, SLC44A1, ETFA, HTR4, JAZF1, TNFSF8, TRPM6, CCDC88A, AKAP9, ZNF577, SLC20A2, ZNF43, APLNR, LDLRAD3, ZNF215, MACIR, ITGB2, SERPINB7, ARID3A, ZNF816-ZNF321P, FBXO34, CLEC4A, ITPR1, PPARD, ACADS, IL1B, IL18R1, THY1, SCIN, MICAL2, HNF4G, LILRA5, SELE, TIFA, CHN2, MXI1, G6PC1, UBE2S, REG3A, NFKB2, NGEF, ITGB3, IGFBP5, VWF, PLVAP, ATP13A4, LIAS, CREB3L2, IRF1, NXPE4, AHCYL2, CCDC68, EHD3, CCL11, EAF2, SLC16A7, ACOT8, NAT1, SAMHD1, ORAI2, CXCL1, S100B, GHR, ZC3H12A, DPYSL2, FOSB, HID1, ATF3, GM2A, SOCS1, ABI3BP, LRP6, NEDD4L, HIF1A, RNF103, ADHFE1, GOLGA8B, HPGD, IGFBP4, PADI2, IER2, LRG1, GCOM1, SERPINB3, SLC25A4, TFPI, PARVG, ACTA2, ADGRA3, BST2, PRDX6, TSPAN5, CHST15, AKR1B1, LBH, ETS1, IFITM3, ACP3, MGP, TNIP3, FFAR4, EFEMP2, ELOVL5, ELL3, SIRPB1, PTPRR, RAI14, FAM171B, FBXO32, RHOB, SH3BGRL2, ZFPM2, NDRG2, PSME2, PHF7, ANKDD1B, TMED6, MYLIP, ACTN1, CACNA2D1, P2RY10, SLC20A1, HEPACAM2, CNGA1, GNAI2, MUC5B, INTS6L, SNX2, IL17RB, LOXL2, GPR65, MMP1, SLC43A3, PRKAB2, OR2A7, REL, CFI, AFG3L2, CLEC7A, IL6ST, SP140, ATP9A, ALDH1A2, SMAP2, IFNAR2, CAPN13, COL1A1, GPCPD1, ADH1C, LGALS2, ARRDC4, COL12A1, CRELD2, DUOXA2, ART3, VGLL3, KLHL5, TMEM170A, C9orf152, ALDH6A1, CEP55, TCF4, MAP4K1, MMP2, LUM, NRP1, MTRES1, IER3, KLC4, BEST4, EDNRB, PRNP, NCALD, TAP2, C4B, SLC6A19, NIBAN1, PRKACB, CYP2C19, LIPG, CDHR5, FPR1, HSDL2, SOX18, MME, GUCY1B1, MAP3K20, MAP4K4, ARHGAP31, P2RY8, VCAM1, CAV2, ST3GAL4, ABCA13, FABP1, LIMS1, PCNX1, CR2, DOCK4, SH2B3, GIMAP8, PRR15L, GEM, CNNM2, HMOX1, RSAD2, PTK6, TRIB1, LANCL3, ZSWIM5, ZNF124, SERPINF1, FLI1, IGSF3, MMP9, ECT2, FKBP10, SPOCK2, GALM, SERPINB5, SRGAP2, PLA2G4C, MAPDA, TRAF3IP3, ARV1, PTPN3, PDHA1, THBD, IFNG, PPARGC1A, OCRL, CCN4, TESC, SLC39A5, CALCRL, FCN1, BCL2L14, BTLA, FPR2, LILRB2, IKBIP, PDE5A, NEDD4, LRRC32, CTSK, DENND5A, ALDH5A1, BCAS1, OVOL1, SLAMF6, MOGAT2, SFMBT2, GNG11, CYP2S1, KRT6A, RAB11FIP1, TMEM38B, FCRL5, SPINK4, LRRN2, CALHM5, ADAM9, FCGR3A, PPP1R18, ZBTB7C, GFUS, LGALS4, CPVL, CASP10, P2RY13, CA4, CYTH4, RBMS1, PMAIP1, TM4SF18, IL10RA, CD177, RAB23, ACSS2, NIPAL1, NHEJ1, SLC25A37, FLNA, ADGRL2, SMOX, FGR, FEZ1, NCF2, SLC16A4, PLA2G7, CRYL1, EPC1, LTBP2, TRIB2, TLCD3A, SRGAP2C, EGR2, CXCL12, NUP188, STRADB, CLRN3, HECW2, VAV1, HIBCH, MCTP1, WARS1, ACADSB, GRAMD4, SSTR1, MYO1A, EXPH5, HMGA2, CYP2R1, TMEM158, ASRGL1, VSNL1, TM4SF5, RETSAT, MT1E, SSR1, MPND, ANKS4B, ARHGAP29, TPRG1L, MYO1F, CYSLTR1, ERRFI1, KLK1, CYP4F12, POU2AF1, TMC5, SCN9A, CHPT1, DMBT1, CD200, MMRN1, NABP1, RNF213, FCMR, ADAMTS1, TFF1, SLC41A2, TMEM236, PLAAT4, HHLA2, TMEM94, SAMD9L, ANLN, UGT2B10, KCNG3, GJA5, EHHADH, GCNT1, CST7, MRPL35, PAPLN, SYTL4, IFI44, CAMK2D, ECH1, PML, DNAJC10, IL33R, CEBPD, LYPD6B, CD48, STRIP2, NR1I2, TNF, FAIM2, HBB, TTC28, DYRK2, AGMO, TPSB2, ADGRG6, TAGLN, SCNN1B, AGFG2, CELSR1, TIPARP, ITGA5, JAK3, BCL3, PLOD1, DDX5, HYCC1, PLXND1, LHFPL6, JAK2, CRIP2, EVL, ARHGAP44, LSAMP, CYBB, F5, RNF14, RNF152, SACS, PMEPA1, CFH, PNP, FSIP2, BCL6, CLN5, LPIN1, PAPSS2, NPSR1, ADH1A, MAB21L3, ZG16B, CYBRD1, SEMA4A, CYCS, CYP26B1, PYROXD1, MAOA, P2RY14, TTC22, ICAM1, HDC, LILRB3, MPI, ZNF532, PLAUR, ITGA2, CXCL6, MMP7, PCOLCE, CFHR1, LCP2, SLC26A2, CP, SPR, CCL3L3, TIMP3, FCRLA, PRXL2C, CES2, CCL21, EDIL3, HSPA13, TSPAN11, LRRCC1, IDO1, C1R, OLFM1, ZNF57, FGF2, STAT1, TMEM71, PFKFB2, SLC41A1, AKAP19, MYH10, ABCA5, EMCN, CLCN2, CLDN2, TRANK1, SRD5A3

Column: peerj-12-17213-s011.xlsx-C-logFC
Genes (53): DDIT4, CTSL, PHGDH, SLC7A5, TCN1, CXCL1, PFKP, DUSP19, KRT6B, FKBP11, ALPL, LCP1, GBP5, CD163, MMP3, REG1B, BGN, SLC16A3, HAVCR2, ITGA5, ASAP1, REG1A, CDC25B, TIMP1, GDF15, OLFM4, RAC2, SCD, MMP12, TTYH3, LDLR, MMP7, CLDN2, TMEM158, LAIR2, PDGFRB, SERPINA3, HELZ2, DUSP5, LAMC1, CDH3, LYN, FGR, CEBPB, GZMB, BASP1, DUOXA2, FOXQ1, ANXA1, COL4A1, ERAP2, PLEK, ADGRL2
